Gene lists read by software from the paper's tables and supplementary files (Rummagene). Names were converted to human gene symbols, whatever the organism studied; row order is not kept.

Genes (9): ARHGEF16, EPHA2, FBXO6, IFFO2, PADI2, PDPN, SKI, SLC25A34, TNFRSF1B
Column: fmed-12-1572500.nxml-Table_1-Protein; fmed-12-1572500.nxml-Table_2-Protein

Genes (1395): A4GALT, AADACL2, AASS, ABCA10, ABCA6, ABCA8, ABCA9, ABCB1, ABCB5, ABCC9, ABI3BP, ABL1, ABLIM2, ABO, ACACB, ACKR1, ACKR2, ACKR3, ACSS3, ACTA2, ACTG2, ACVR1C, ACVRL1, ADAM12, ADAM23, ADAM33, ADAMTS1, ADAMTS10, ADAMTS14, ADAMTS18, ADAMTS2, ADAMTS3, ADAMTS4, ADAMTS5, ADAMTS7, ADAMTS9, ADAMTSL1, ADAMTSL4, ADAP2, ADARB1, ADCY4, ADCYAP1R1, ADD2, ADGRA2, ADGRB1, ADGRB3, ADGRD1, ADGRF5, ADGRL3, ADGRL4, ADH1B, ADIPOQ, ADM, ADRA1A, ADRA2A, ADRB2, AEBP1, AFAP1L1, AFAP1L2, AFF2, AGPAT4, AHDC1, AK5, AKAP12, AKAP6, AKR1C3, ALDH1A1, ALDH1A2, ALDH1A3, ALK, ALPL, ALX4, AMELX, AMOTL1, ANGPT2, ANGPTL2, ANGPTL4, ANK2, ANKDD1A, ANKDD1B, ANKFN1, ANKRD29, ANKRD33B, ANKS6, ANO2, ANTXR2, ANXA1, AOC3, AOX1, APBA1, APLNR, APOD, APOLD1, AQP1, AQP7, ARAP3, ARHGAP10, ARHGAP20, ARHGAP23, ARHGAP24, ARHGAP28, ARHGAP31, ARHGAP42, ARHGAP6, ARHGEF15, ARHGEF17, ARHGEF25, ARHGEF40, ARID5A, ARL10, ARL4A, ARMCX4, ARMH4, ARRB1, ARRDC4, ASPA, ATF3, ATOH8, ATP1A2, ATP8B4, AVPR1A, B3GNT7, BACH2, BAHCC1, BATF3, BCL6B, BCO2, BEAN1, BEND6, BGN, BHLHE22, BHLHE41, BHMT2, BICC1, BICD1, BICRA, BIN1, BMP1, BMP2, BMPER, BNC2, BOC, BSN, BST1, BTBD19, BTC, BTD, BTNL9, C11orf91, C11orf96, C13orf46, C1QTNF1, C1QTNF5, C1QTNF7, C1R, C7, CACHD1, CACNA1C, CACNA1G, CACNA2D1, CACNA2D3, CACNB1, CACNB4, CADPS, CALB2, CALCRL, CALHM2, CAMK2A, CAPN5, CARD6, CASTOR2, CAV1, CAV2, CAVIN1, CAVIN2, CAVIN3, CBX6, CBX7, CCDC102B, CCDC136, CCDC152, CCDC158, CCDC3, CCDC69, CCDC8, CCDC80, CCDC85A, CCDC89, CCL14, CCL3, CCM2L, CCN1, CCN3, CCN5, CCND2, CD14, CD163, CD1C, CD200, CD209, CD248, CD300LB, CD33, CD34, CD93, CDC42EP2, CDC42EP5, CDH13, CDH23, CDH5, CDH6, CDKN1A, CDKN1C, CDON, CECR2, CEL, CELF2, CELF6, CEP112, CEP126, CEP295NL, CES1, CFD, CFH, CFI, CFP, CGNL1, CH25H, CHL1, CHRDL1, CHST1, CHST3, CHST7, CHSY3, CIDEC, CILP2, CLDN11, CLDN5, CLEC10A, CLEC11A, CLEC14A, CLEC1A, CLEC3B, CLIC2, CLIC5, CLIP2, CLIP3, CLTCL1, CLU, CNKSR2, CNKSR3, CNN1, CNR1, CNRIP1, CNTN1, CNTN3, CNTNAP1, CNTNAP3B, COL13A1, COL14A1, COL15A1, COL16A1, COL17A1, COL18A1, COL1A1, COL1A2, COL21A1, COL25A1, COL3A1, COL4A1, COL4A2, COL5A1, COL5A3, COL6A1, COL6A2, COL6A3, COL6A6, COLEC12, COPZ2, CORO2B, COX7A1, COXFA4L2, CPB1, CPED1, CPM, CPNE8, CPT1C, CPXM1, CPXM2, CPZ, CR1, CREB5, CRIM1, CRISPLD1, CRISPLD2, CRMP1, CRYBG3, CSF1, CSF2RB, CSPG4, CSRNP1, CSRNP3, CSRP1, CTSG, CUBN, CX3CL1, CXCL12, CXCL2, CYGB, CYP1B1, CYP2A6, CYP2U1, CYP7B1, CYS1, CYYR1, DAAM2, DAB2, DAB2IP, DACT3, DCHS1, DCLK1, DCLK2, DCN, DCUN1D3, DDR2, DENND2A, DENND2B, DEPP1, DGAT2, DGKG, DGKI, DHRS2, DIPK2B, DISP2, DKK2, DKK3, DLC1, DLG2, DLG4, DLL1, DLL4, DMD, DMGDH, DNM1, DNMBP, DOC2B, DOCK6, DPP4, DPT, DPY19L2, DPYSL2, DPYSL3, DPYSL4, DRC11, DSEL, DST, DTX1, DUSP1, DUSP7, DYNC1I1, DYNLT4, DYSF, DZIP1, EBF1, EBF2, EBF3, ECM1, ECSCR, EDA, EDA2R, EDIL3, EDNRB, EEPD1, EFEMP1, EFNB2, EGFL7, EGFLAM, EGFR, EGR1, EGR2, EGR3, EHD2, EHD3, ELFN1, ELK3, ELN, EMCN, EMILIN1, EMILIN2, EML3, EMP1, ENDOD1, ENG, ENPEP, ENPP2, ENPP3, ENTREP1, EOGT, EPAS1, EPB41L2, EPDR1, EPHA2, EPHB1, ERG, ESAM, ETS2, EVC, EVC2, EXOC3L2, F10, F13A1, F8, FABP4, FABP5, FADS3, FAM107A, FAM124B, FAM131B, FAM13A, FAM13C, FAM149A, FAM180A, FAM43A, FAM89A, FAT4, FBLN1, FBLN2, FBLN5, FBXL7, FBXO17, FCER1A, FCGBP, FCGRT, FCN1, FEZ1, FGD5, FGF10, FGF14, FGF2, FGF7, FHL1, FHL3, FHL5, FHOD3, FIBIN, FILIP1, FJX1, FLG, FLNA, FLNC, FLRT2, FLT1, FLT4, FMO1, FMO2, FMO3, FNDC4, FNDC5, FOLR2, FOS, FOSB, FOSL2, FOXP2, FOXS1, FREM1, FRZB, FSTL1, FXYD1, FXYD6, FXYD6-FXYD2, FZD4, G0S2, GALNT12, GALNT15, GALNT16, GARRE1, GAS1, GAS6, GAS7, GASK1B, GBGT1, GEM, GFPT2, GGT5, GGTA1, GHR, GIMAP1, GIMAP6, GIMAP8, GIPC2, GIPC3, GIPR, GJA4, GJC1, GK3, GLDN, GLI1, GLI2, GLIS1, GLIS2, GLT8D2, GNAI1, GNG11, GNG2, GOLGA8M, GOLGA8T, GPAT3, GPC6, GPD1, GPER1, GPIHBP1, GPNMB, GPR146, GPR162, GPR17, GPR173, GPR176, GPR4, GPRASP1, GPRC5B, GPRC5D, GPSM1, GPX3, GRAPL, GREM2, GRIA3, GRID1, GRIN2A, GRIN2C, GRK4, GRK5, GSDMB, GSDME, GSN, GSTM5, GSTT2B, GUCA1B, GUCY1A1, GUCY1B1, GULP1, GXYLT2, GYG2, GYPC, HABP4, HAS2, HAS3, HBA1, HBA2, HBB, HBEGF, HDAC9, HEG1, HEY2, HEYL, HGF, HHIPL1, HIC1, HLX, HMCN1, HMCN2, HMGN5, HMOX1, HOXA3, HOXA5, HOXD3, HOXD4, HOXD9, HRH1, HRH2, HRNR, HS3ST2, HS6ST2, HSD17B1, HSD17B14, HSD17B3, HSPA12B, HSPB2, HSPB7, HSPG2, HTR1F, HTRA1, HUNK, HYAL1, HYCC1, IER2, IFFO1, IFFO2, IGDCC4, IGF1, IGF2, IGFBP4, IGFBP6, IGFN1, IGSF10, IHO1, IL11RA, IL17RD, IL17REL, IL1R1, IL1R2, IL33, IL3RA, IL6, INHBB, INKA2, INMT, INPP1, INS-IGF2, IQCN, IQSEC3, IRAG1, IRAK3, ISM1, ITGA1, ITGA5, ITGA7, ITGA8, ITGB3, ITIH5, ITM2A, ITPKB, ITPRIP, ITPRIPL1, JAG1, JAKMIP3, JAM2, JAM3, JCAD, JDP2, JPH2, JUN, JUNB, KALRN, KANK2, KANK3, KCNA6, KCNB1, KCNC4, KCND1, KCNE4, KCNH8, KCNIP2, KCNIP3, KCNJ2, KCNJ5, KCNJ6, KCNJ8, KCNK12, KCNMB1, KCNMB4, KCNN3, KCNT2, KCTD12, KDM6B, KDR, KIAA0408, KIAA0930, KIAA1549L, KIAA1614, KIAA1755, KIF26A, KIFC3, KIRREL1, KIT, KL, KLB, KLF11, KLF15, KLF2, KLF9, KLHL13, KLHL29, KLHL3, KLKB1, KREMEN1, KRT14, KRT15, LAMA2, LAMA4, LAMB1, LAMC1, LAMC3, LARP6, LATS2, LAYN, LCAT, LDB2, LDB3, LDHAL6B, LDLRAD2, LEP, LEPR, LGALS2, LGI2, LGI4, LHFPL6, LHX6, LIF, LIFR, LILRB5, LIMA1, LIMS2, LIMS3, LIMS4, LIPE, LIX1L, LMCD1, LMO2, LMOD1, LOC102723996, LOC400499, LOC728392, LONRF3, LOX, LOXHD1, LPAR1, LPL, LRCH2, LRFN5, LRP1, LRP2, LRP4, LRRC2, LRRC3, LRRC32, LRRC4, LRRN4CL, LSP1, LTBP3, LTBP4, LURAP1, LYL1, LYNX1, LYPD6, LYVE1, LZTS1, MAB21L1, MAF, MAFB, MAFF, MAGI2, MAMDC2, MAML2, MAMSTR, MAN1C1, MAOA, MAP1A, MAP1B, MAP3K14, MAP4K4, MAP7D3, MAPK11, MAPK12, MAPK7, MAPK8IP1, MATN2, MCAM, MCTP1, MDGA1, ME3, MECOM, MEDAG, MEF2C, MEIS1, MEIS2, MEOX1, MEOX2, MET, METRNL, METTL24, MFAP3L, MFAP4, MFGE8, MFRP, MGAT3, MGLL, MGP, MICU3, MLXIP, MMP13, MMP16, MMP19, MMP2, MMP23B, MMP28, MMRN1, MMRN2, MN1, MOCS1, MPRIP, MRC1, MRC2, MRGPRF, MRO, MROH9, MS4A4A, MS4A4E, MSC, MSRB3, MT-ND5, MT-ND6, MTCL3, MUCL1, MUSK, MUSTN1, MXRA5, MXRA7, MYADM, MYCT1, MYH1, MYH11, MYH13, MYH2, MYH3, MYH4, MYH8, MYL9, MYLK, MYO15B, MYO7B, MYOM1, MYOM3, MYZAP, NAALAD2, NABP1, NACAD, NACC2, NAP1L3, NAP1L5, NAV3, NCALD, NCKAP5L, NCOR2, NDN, NDNF, NECAB1, NECTIN3, NEGR1, NEURL1B, NFAM1, NFASC, NFATC1, NFATC2, NFIX, NGFR, NHSL2, NID1, NID2, NIPSNAP3B, NKD2, NLGN1, NLGN2, NLGN3, NLGN4X, NLRP1, NMNAT2, NNMT, NOS3, NOTCH1, NOTCH3, NOTCH4, NOVA1, NOVA2, NPR1, NR1D1, NR2F1, NR3C2, NR4A1, NR4A3, NRIP3, NRN1, NRP1, NRP2, NRROS, NRXN2, NRXN3, NSG1, NT5E, NTRK2, NTRK3, NUAK1, NXN, NXPE2, OAF, OBSCN, OGN, OLFML1, OLFML2A, OLFML2B, OSR1, OXTR, P4HA3, PACRG, PALM, PALMD, PAM, PAMR1, PAPLN, PARM1, PARVA, PCDH12, PCDH18, PCDH7, PCDH9, PCDHB11, PCDHGA12, PCDHGA3, PCDHGA5, PCDHGA6, PCDHGA7, PCDHGB2, PCDHGB3, PCDHGB7, PCDHGC3, PCDHGC4, PCDHGC5, PCOLCE, PCOLCE2, PCSK1, PCSK5, PCSK7, PDE1A, PDE1B, PDE1C, PDE2A, PDE7B, PDE8B, PDE9A, PDGFA, PDGFD, PDGFRB, PDGFRL, PDLIM1, PDLIM2, PDLIM3, PDLIM4, PDLIM7, PDPN, PDZD4, PDZRN4, PEAK1, PEAR1, PECAM1, PELI2, PER1, PER2, PEX5L, PFKFB1, PGAP4, PGF, PGM5, PHLDA1, PHLDA3, PHLDB1, PHYHIPL, PI15, PI16, PID1, PIK3C2G, PIM1, PIP, PITPNM2, PKD1, PKD1L2, PKD1L3, PKD2, PKDCC, PKHD1L1, PLA2G4C, PLAC9, PLAGL1, PLAT, PLCE1, PLCXD3, PLEKHA4, PLEKHG1, PLEKHG2, PLEKHH2, PLIN1, PLIN4, PLK3, PLN, PLPP1, PLPP3, PLPPR4, PLSCR4, PLTP, PLVAP, PLXDC1, PLXNA2, PLXNA4, PMEL, PNMA2, PODN, POPDC1, POU2AF3, POU6F1, PPARG, PPFIA2, PPM1F, PPP1R15A, PPP1R3C, PPP2R2B, PPP4R4, PRAM1, PRCD, PRDM5, PRDM6, PRDM8, PRELP, PREX2, PRICKLE2, PRIMA1, PRKACB, PRKCA, PRKD1, PRKG1, PRKG2, PRKN, PRND, PROCR, PROS1, PROX1, PRR5, PRRG1, PRRG3, PRRT1B, PRRX1, PRRX2, PRSS23, PRUNE2, PRX, PSD, PTCH1, PTCH2, PTCHD4, PTGDS, PTGFR, PTGIS, PTGS2, PTH1R, PTN, PTPRB, PTPRG, PTPRM, PTPRZ1, PXDC1, PXN, PYGM, PYGO1, RAB39A, RAB3C, RAB3IL1, RAB6B, RAG1, RAMP2, RAPGEF3, RARB, RARRES2, RASA3, RASA4, RASA4B, RASGRP4, RASIP1, RASL12, RASSF9, RBMS2, RBMS3, RBP7, RBPMS, RCAN1, RCAN2, RCN3, RDH5, RECK, RELN, RFLNB, RFTN2, RFX2, RFX8, RGCC, RGL1, RGMA, RGN, RGS5, RHD, RHOJ, RIC3, RIN1, RIN3, RIPOR1, RIPOR3, RMDN2, RNASE1, RNF122, RNF144A, RNF150, ROBO1, ROBO3, ROBO4, ROR1, ROR2, RPS29, RPS6KA2, RRAGD, RSPO3, RTL1, RUNDC3B, RUNX1T1, RUSC2, RYR1, RYR3, S100A4, S1PR1, SAMD4A, SAMD5, SAP25, SATB2, SAXO4, SCAMP5, SCARA5, SCARF1, SCARF2, SCG2, SCG5, SCHIP1, SCN11A, SCN1B, SCN4A, SCN4B, SCN9A, SDK1, SELE, SELENOP, SELP, SEMA3A, SEMA3D, SEMA3G, SEMA5A, SEMA5B, SEMA6A, SEMA6B, SEMA6D, SERPINE1, SERPINF1, SERPINF2, SERPING1, SESN3, SFRP2, SFRP4, SGCD, SGCE, SGSM1, SH2B3, SH2D3C, SH3BGRL, SH3BGRL2, SH3BP5, SH3D19, SH3PXD2A, SH3PXD2B, SH3RF3, SH3TC1, SHANK3, SHE, SHF, SHISAL1, SHOC1, SHOX2, SHROOM4, SIGLEC1, SIGLEC16, SIK2, SIPA1L2, SIRPA, SKI, SLC12A4, SLC16A7, SLC19A3, SLC1A7, SLC25A25, SLC25A27, SLC25A34, SLC2A12, SLC2A3, SLC35G2, SLC39A14, SLC4A4, SLC5A4, SLC5A9, SLC6A1, SLC9A9, SLCO1C1, SLCO2A1, SLCO3A1, SLCO4A1, SLIT1, SLIT2, SLIT3, SMAD3, SMIM10, SMIM10L2A, SMOC2, SMTN, SNAI2, SNCA, SNCG, SNED1, SNTB1, SNTG2, SOBP, SOCS3, SOD3, SORBS1, SORBS3, SORCS2, SOX7, SPARC, SPARCL1, SPATA31G1, SPDYE16, SPDYE18, SPEG, SPHK1, SPNS2, SPON1, SPON2, SPRY1, SPRY2, SPRY4, SPTBN1, SRPX, SRRM3, SSC5D, SSPN, SSUH2, ST3GAL2, ST6GALNAC3, ST6GALNAC6, STAB1, STAB2, STAC2, STARD8, STARD9, STEAP4, STON1, STON1-GTF2A1L, STON2, STRA6, STXBP1, SUCNR1, SULT1C2, SVEP1, SVIL, SYN1, SYN2, SYNE1, SYNE3, SYNM, SYNPO, SYNPO2, TACR1, TAGLN, TAL1, TAMALIN, TBKBP1, TBX15, TBX18, TBX2, TBX5, TCEAL7, TCF4, TCF7L1, TCF7L2, TCN1, TDRD10, TDRD6, TDRP, TEF, TEK, TENM4, TFPI, TGFA, TGFB1, TGFB1I1, TGFBR2, TGFBR3, THBD, THBS2, THBS4, THRA, THSD1, THSD7A, THSD7B, THY1, TIE1, TIMP2, TIMP3, TINAGL1, TIPE3, TK2, TLCD2, TLE4, TLL1, TMC3, TMEM119, TMEM200B, TMEM220, TMEM232, TMEM255A, TMEM255B, TMEM273, TMEM37, TMEM47, TMTC1, TNC, TNFRSF10D, TNFRSF1B, TNFSF14, TNNT3, TNS1, TNS2, TNXB, TPM2, TPO, TPSG1, TPST1, TRABD2B, TREH, TRIM2, TRIM9, TRO, TRPA1, TRPC1, TRPC6, TRPM2, TRPM6, TSHZ2, TSHZ3, TSPAN11, TSPAN18, TSPAN7, TSPYL2, TTC28, TTLL7, TUB, TUBA3D, TWIST1, TWIST2, TXNIP, UACA, UNC5C, USHBP1, VGLL3, VIM, VIT, VNN1, VSIG10, VSIG4, VSIR, VSTM4, VWA5A, VWF, WASF3, WDR86, WNK3, WNT5B, WTIP, XG, ZBTB47, ZCCHC24, ZDBF2, ZEB1, ZEB2, ZFHX4, ZFP36, ZFP36L1, ZFPM2, ZFTA, ZFYVE28, ZMAT3, ZNF366, ZNF385C, ZNF385D, ZNF423, ZNF469, ZNF471, ZNF483, ZNF503, ZNF660, ZNF662, ZNF677, ZSCAN1, ZSCAN18, ZYX
Column: Table_3.xlsx-up_genes-Symbol

Genes (777): ABCA3, ABCC6, ABHD11, ABHD17C, ABHD2, ACOT4, ACOT7, ACSF2, ACTL6A, ADAMDEC1, ADPRHL1, AGR2, AHCY, AKAP1, ALG8, ALYREF, AMZ2, ANAPC11, ANKRD22, ANLN, ANP32E, ANTKMT, AP1M2, APOC2, APPBP2, ARHGAP11A, ARHGAP11B, ARHGEF16, ARMC3, ASB13, ASF1B, ASPM, ATAD2, ATAD5, AURKA, AURKB, AZIN1, BARD1, BATF2, BCL2L14, BEND3, BIRC5, BLM, BNIPL, BOLA2B, BORA, BPIFB1, BPNT1, BRCA2, BRIP1, BRIX1, BUB1, BUB1B, C17orf58, C2orf15, C5orf34, C5orf46, C8orf44-SGK3, CACNG4, CACYBP, CALHM6, CANT1, CATSPERQ, CBLC, CBX2, CCDC150, CCDC78, CCNA2, CCNB1, CCNB2, CCNE1, CCNE2, CCNO, CCR6, CCT3, CCT5, CD24, CD274, CD38, CD3D, CDC123, CDC20, CDC25A, CDC25C, CDC45, CDC6, CDCA2, CDCA3, CDCA4, CDCA5, CDCA7, CDCA8, CDK1, CDKN1B, CDKN3, CDT1, CENPA, CENPE, CENPF, CENPH, CENPI, CENPK, CENPL, CENPM, CENPQ, CENPU, CENPX, CEP55, CFAP119, CFAP206, CFAP418, CFAP43, CFAP45, CFB, CHAC2, CHEK1, CHML, CHN2, CHRM3, CHRNG, CISH, CKAP2, CKAP2L, CKS1B, CKS2, CLDN1, CLDN3, CLDN7, CLGN, CLIC6, CLSPN, CLTC, CNTNAP2, COCH, COL9A3, COMMD3, CP, CREB3L4, CRYBG1, CSTF2, CTNND2, CTXN1, CXCL10, CXCL11, CXCL13, CXCL8, CXCL9, CYB561, CYRIB, DCDC1, DCPH1, DCTPP1, DCXR, DDIAS, DEK, DEPDC1, DEPDC1B, DHTKD1, DHX40, DIAPH3, DLGAP5, DNA2, DNAAF11, DNAAF3, DNAAF4, DNAH14, DNAH5, DNAJA3, DNAJA4, DNAJC1, DNMT3B, DNPH1, DPP3, DSC3, DSCC1, DSP, DTL, DUSP16, DUSP4, E2F1, E2F2, E2F5, E2F7, E2F8, EBP, ECHDC3, ECT2, EDN2, EEF1AKMT4, EFNA4, EHHADH, EIF4EBP1, EME1, EPCAM, EPN3, EPS8L1, ERBB3, ERCC6L, ERI2, ERICH2, ERP27, ESCO2, ESPL1, ESRP1, ETNK2, ETV4, EVPL, EXO1, EZH2, F12, F7, FAAH2, FAM110A, FAM111B, FAM167A, FANCB, FANCD2, FANCI, FANK1, FASN, FBXL6, FBXO16, FBXO45, FBXO5, FBXO6, FCRL5, FDPS, FEN1, FGD3, FGFR4, FIRRM, FLAD1, FLT3, FLVCR1, FOXM1, FRAT2, FREM2, FRMPD3, FSBP, FTSJ3, FZD6, GALE, GAPDH, GBP1, GBP5, GDPD1, GFUS, GGH, GINS1, GINS2, GLB1L2, GLDC, GOLGA6L9, GOLT1A, GPR137C, GPR171, GPR19, GREB1L, GRHL2, GRIA2, GSDMC, GTF3C6, GTSE1, GZMA, H1-5, H2AC11, H2AC12, H2AC13, H2AC14, H2AC15, H2AC16, H2AC17, H2AC25, H2AC4, H2AC7, H2AC8, H2AZ1, H2BC10, H2BC11, H2BC12, H2BC13, H2BC14, H2BC15, H2BC17, H2BC18, H2BC26, H2BC3, H2BC6, H2BC7, H2BC9, H3C10, H3C11, H3C12, H3C14, H3C15, H3C2, H3C4, H3C7, H3C8, H4C11, H4C12, H4C13, H4C14, H4C15, H4C4, H4C8, HAGHL, HASPIN, HDGF, HELLS, HES6, HGH1, HID1, HJURP, HLA-DQA2, HMGA1, HMGB2, HMMR, HOMER2, HOXB3, HOXC13, HPS3, HSD17B10, HSD17B7, HSPA14, HSPA1B, HSPA6, HSPD1, HSPE1, HSPH1, IARS2, ICOS, IDH2, IDI1, IDO1, IFI27, IGLL5, IL21R, IL32, ILF2, IMPA2, INAVA, INTS2, INTS8, IPO4, IQANK1, IQGAP3, IRX2, ISG20, JADE3, JPH1, JPT1, JPT2, KAZALD1, KCNH1, KCNJ11, KCNK1, KCNK5, KIF11, KIF14, KIF15, KIF18A, KIF18B, KIF20A, KIF20B, KIF22, KIF23, KIF2C, KIF4A, KIFC1, KITLG, KLHDC9, KLRB1, KLRG2, KMO, KNL1, KNSTRN, KPNA2, KRTCAP3, LAMTOR2, LCN2, LCTL, LEKR1, LIN9, LLGL2, LMNB1, LMNTD2, LMTK3, LNX2, LOC102724971, LOC105374298, LOC105375434, LOC112268458, LRATD2, LRP1B, LRRC20, LRRC37A3, LRRC45, LRRC59, LRRC8E, LRRCC1, LRRIQ1, LSM1, LTO1, LYZ, MACIR, MAD2L1, MAL2, MAP7, MAPK15, MATCAP2, MBOAT1, MCM10, MCM2, MCM3, MCM4, MCM7, MCRIP2, MED30, MELK, METTL13, METTL2A, MEX3A, MFSD2A, MGST1, MICB, MINDY4B, MISP, MKI67, MKS1, MMP1, MMP12, MPC2, MRPL12, MRPL13, MRPL14, MRPL21, MRPL37, MRPL38, MRPL46, MRPL58, MRPL9, MRPS7, MSL3B, MST1R, MTBP, MTMR4, MTX1, MUC19, MUC6, MYBL2, MYCBPAP, MYO5B, MZB1, MZT1, NAXE, NCAPD2, NCAPG, NCAPG2, NCAPH, NDC1, NDC80, NDUFAF6, NDUFB9, NDUFV2, NEIL3, NEK2, NELL2, NET1, NIPSNAP1, NKX3-1, NME1, NME1-NME2, NME2, NME8, NMRAL1, NOD2, NOL11, NOTCH2NLR, NSD3, NUCB2, NUDCD1, NUDT5, NUF2, NUP155, NUP210, NUSAP1, NXT2, OIP5, OPN3, ORC1, ORC6, OVOL2, OXLD1, PADI2, PAFAH1B3, PAICS, PAQR4, PAQR5, PARPBP, PBK, PCK2, PCLAF, PCNA, PDCD4, PDE7A, PDIA4, PDZK1IP1, PGAM5, PHB1, PHB2, PHEX, PHKG2, PIERCE1, PIF1, PIM2, PIMREG, PIR, PITPNM3, PITX1, PKMYT1, PLAG1, PLCH1, PLEK2, PLEKHF2, PLK1, PLK4, PLPP2, PLPP5, PMCH, PMFBP1, POC1A, POLE, POLE2, POLQ, POLR2K, POLR3K, PPA1, PPAT, PPIL6, PPP4C, PRC1, PREP, PRLR, PROSER2, PRR11, PSMA4, PSMA7, PSMB8, PSMB9, PSME2, PSMG3, PSRC1, PTP4A1, PTPN20, PTRH2, PTTG1, PXDNL, PXMP2, PYCR1, PYCR3, RAB11FIP1, RAB25, RAB26, RAC3, RACGAP1, RAD21, RAD51, RAD51AP1, RAD51C, RAD54B, RAD54L, RALGPS2, RAMAC, RANBP17, RAP2C, RARRES1, RBP2, RCCD1, RCN2, RECQL4, REEP6, REM2, RET, REXO5, RFC3, RFC4, RHOH, RHPN1, RIBC2, RMI2, RMND1, RNASEH2A, RND1, RNF17, RNFT1, ROGDI, RORC, RP1, RPL39L, RPN2, RPS6KB1, RPUSD1, RRM2, RTKN2, RTN4IP1, RUMY2, S100A14, S100A8, SACK1D, SACK1H, SAMD10, SAPCD2, SBK1, SCD, SCGB1D2, SCGB2A2, SCX, SDF2L1, SECTM1, SELENBP1, SELENOH, SEPHS1, SEPHS2, SERHL2, SERINC2, SGK3, SGO2, SH2D4A, SHANK2, SHCBP1, SIAH2, SIGLEC15, SKA1, SKA2, SKA3, SKP2, SLAMF7, SLC12A2, SLC25A10, SLC25A19, SLC25A5, SLC27A2, SLC2A1, SLC35A2, SLC35B1, SLC39A11, SLC39A4, SLC50A1, SLC52A2, SLC7A5, SLPI, SMARCD2, SMC4, SMG8, SMIM22, SMPD2, SMPDL3B, SMS, SNRNP25, SNRPB, SNRPC, SNRPE, SPAG1, SPAG5, SPATA17, SPC24, SPDEF, SPDL1, SPOCD1, SPTSSA, SPTSSB, SQLE, SRD5A1, SRPK1, SSTR2, STARD10, STAT1, STIL, STK26, STMN1, STMND1, STYXL1, SULF1, SUV39H2, SYBU, SYNGR2, SYT13, TACO1, TAF1A, TAP1, TATDN1, TBC1D31, TDRD5, TEDC2, TESMIN, TFCP2L1, TFDP1, TFRC, THEM5, TICRR, TJP3, TK1, TLE6, TMEM123, TMEM164, TMEM63C, TMEM79, TMEM97, TMPO, TNNT1, TOB1, TOM1L1, TONSL, TOP2A, TOPBP1, TP53INP1, TPD52, TPX2, TRAIP, TRAP1, TRIB3, TRIM3, TRIM37, TRIM59, TRIM69, TRIP13, TRIQK, TROAP, TSEN15, TSPAN13, TSTD1, TTC39A, TTC9, TTK, TUBA4A, TUBD1, TUFT1, TXNDC11, TYMS, TYW2, UBD, UBE2C, UBE2L6, UBE2S, UBE2T, UBQLN4, UHRF1, UNC119, UNC13D, USP18, USP43, VDAC3, WARS1, WDHD1, WDR62, WDR76, WDR93, WWP1, XK, XRCC2, YWHAZ, ZNF138, ZNF165, ZNF239, ZNF367, ZNF396, ZNF518B, ZNF572, ZNF689, ZNF695, ZNF724, ZNF92, ZSCAN16, ZWILCH, ZWINT, ZYG11A
Column: Table_3.xlsx-down_genes-Symbol

Paper: PMC12179083 (part 1 of 4)
